Paper: PMC6206098 (part 1 of 3)
Source: Rummagene, which extracts columns of genes from supplementary tables. Genes are given as human symbols even where the study used another organism, and not in the table's order.

Column: 41467_2018_6526_MOESM6_ESM.xlsx-miR34a_1_5_down_padj_0_05-Unnamed_0
Caption: When transfecting the pre-miRs of miR-**3**  Supplementary Data 3
Genes (2450): MPST UCP2 PLEKHG4 RIOK1 HIP1 CFL1 SLC29A2 PPARG MYO19 THUMPD2 PLAGL1 CCDC66 RPIA EPHA2 CDAN1 HNRNPA0 MARCHF3 SUV39H1 STMN1 GUCY1A1 PRIM2 TIMM13 TNC SLAIN1 PIM3 CENPU RBBP8 ASRGL1 CTPS1 ARHGEF26 MARS2 PINX1 PET117 LIG3 SAMD12 MTARC2 LSM11 TCERG1 NPIPB6 E2F2 ZNF273 RPRD1B TIPE1 SRPK1 H1-1 CENPP MECOM ISY1 HYLS1 ZNF672 NAV3 HCFC1 CDIN1 MEX3C POMK SSX2IP FLNC AFDN WDR43 ADRB2 ZNF680 PPP1R13L ADAMTSL3 H4C1 CAMK4 DBF4B CAVIN1 CEP83 TRAP1 SLAMF7 CTDSPL2 REXO4 NT5DC3 CMKLR2 POLR1F LMCD1 AMOTL1 CDT1 GMPS NOA1 ICAM2 HSPA2 CLUH PRPS1 ANXA2R GNG10 WDR74 HAPLN3 GNRH1 POM121C UQCRFS1 DAB2IP CENPH MCIDAS TRUB1 TONSL WNT9A CASKIN2 ZNF777 DSP KIF11 ANKRD52 GPATCH4 DTNB KIF20B OBI1 NDST1 STXBP6 MPV17L2 ZIK1 TELO2 TWIST1 PLCH1 PHIP ATG4C CGB5 XYLB MAPKAPK3 MRPS12 TACC3 MYH10 NRROS KHK PTGES2 PPARGC1B LPGAT1 PPP2R3A PLAAT3 DHODH ZNF232 RPA3 SLC29A1 NPIPB9 YJU2 SET DEPDC4 TOP2A VRK2 PLS1 ALG10B RBM28 OTULINL PARN IPO5 TRA2B DTL KNSTRN HYAL2 CEP44 DHFR SCD5 NOLC1 PRRG4 PIK3AP1 MOAP1 CDCA2 FRAT2 TTPA HCFC1R1 ZSCAN12 MRPL42 NSUN2 EPOP TFRC PITX1 MRGPRF HSD17B10 NT5C3A PRMT3 IL6R BMP2 CDC25C EXOSC9 MAK16 RPA2 H2AX SIRPA EML5 MSH6 CARM1 RNASEH2C C1orf174 TCOF1 GINS4 ZNF784 MYH15 MSH5 FAM120AOS EEF2KMT THOC3 CHRAC1 ZIC5 HS6ST2 RAVER2 ORC6 H2AC14 KIF18B H2BC21 MBNL3 MYO5B ACTL6A ZNF367 CKLF JPH1 ESRRA TBX20 SMPD4 EXOSC8 NUSAP1 LIN54 MN1 H4C16 PDE3B NKX2-1 FOXP4 TPRKB PLD6 PIP4K2A PLEKHJ1 TTLL4 RFC1 IL15RA PRKCE POP7 PSMG2 AMIGO1 NOX4 DCAF15 POLR1E SLC35E4 H2BC11 TIMM9 ZMYND11 CTDSP1 DDX55 MCM2 SNRPF COQ10A PNPT1 ITGA6 MSH4 PPP1R3G GRB14 MASTL TEX30 PTCH2 MYO5C PDK3 STIL ARRB2 NAE1 MYPN GABRA3 CCNB1 CYP26B1 ZNF519 ZCCHC18 KCNS3 SACK1A CYP27C1 POFUT4 LMAN2L ARHGDIB FOXD2 DSN1 SKA1 PRR22 ZBTB44 RAD21L1 FEN1 TEX15 TMEM268 NCAPD2 ZNF695 PKP2 PLVAP RAD1 IMPDH1 KNL1 HPGD CNOT9 MTHFD1L SRSF2 LBR NUP153 PDCD2L PRELID1 GATC TAF4B SYT1 ANKRD18B TGIF2 WDR75 AK2 NHSL2 PROB1 H3C8 KATNB1 HRK GMPR MBOAT2 TBC1D31 WDR36 ZYG11A SYBU ZNF486 PSMD5 SNX12 IGFBP1 DHX29 NAA16 XRCC6 CDCA3 FAM81A GLYATL1 TREX2 RBM10 NFIA VWDE ARHGAP1 SFMBT1 POLR1G RTEL1 HELLS OTULIN RBFA PRTFDC1 MAP1S RLIG1 TMEM201 PRR11 H3C12 CYB5R2 RARA CNTRL CASZ1 KIF18A FAM162A MCM4 HOXD4 CA2 TUBA1C AUNIP KCTD15 CCDC117 TPD52 SHISA3 PBK RFC3 MDFIC PRR14 PPIG PIP5K1A WDHD1 ZC3H15 CTSV MAN2A2 ANKRD37 NDUFAF5 NUDT1 SHPRH NUP62 H2AC13 SAFB2 SF3A3 SERBP1 BRIP1 GPR63 PGAP4 PPP1R12A DTYMK CAPN15 FOXRED2 S100A2 GTF3C6 STK35 SNRPD1 SPNS2 NUMBL CDC25B PHF5A RFK HAUS3 LY6K AKAP5 FBXO34 E2F1 MRPL3 NPR2 NUDT19 GOLPH3L ANK1 RANGAP1 PAK1IP1 SFPQ SLCO4A1 GRWD1 CSTF1 DDX46 MTERF3 GOLM1 SBDS CAV1 MET DPH1 IQCB1 ARTN MTA2 RAP1GAP2 DHRS13 MGLL PPP1R13B BLID MIER2 HAPLN1 PTGR3 RNF138 GPR83 KIF5C TDRKH FANCA YY1AP1 POU2F3 NDUFAF4 MGAT4A DAZAP1 PUS7 SLC39A10 UBA2 ARL6IP6 APPL1 SALL1 MND1 SREBF2 TADA1 LOC728743 CAMKK1 HJURP REEP4 PES1 DGKZ FAM184A KPNA2 HOXA7 NNT TFAM PRPS2 AADAT TMEM18 PARPBP PPTC7 SUV39H2 BLMH MTFR1 WRAP53 GUSB NANP RAD54B CSK FBXW9 ARV1 ZNF219 TSR1 GPR162 CHAF1B BIRC5 CLP1 RAD18 FAM169A EIF5A NAA60 NUDCD1 PABIR2 MCRIP1 SVIP CCSAP ORC2 NUDT15 GAS2L3 FANCL C21orf58 FAM241A ZWILCH MCM3 SYT11 C15orf61 MARCKSL1 GPR87 ASB9 ARMC5 FOXP1 GATAD2A SCARA3 TMEM74 FAM20B HDHD5 ULBP2 DARS2 GPHRB USP1 CNOT7 HNRNPA1L2 TRABD2A ZNF93 FRMD3 TEX10 PPIA BAIAP2L1 NOP16 TTK TSPOAP1 KIAA0040 FAM110A RAB38 KCNS1 NAGPA TRMT44 AREG PAK3 IFRD2 PRPF19 PCDH18 CENPI RIMS2 CDK2 INTS7 EHMT1 RTL8A ATP23 ABRAXAS2 NR6A1 FCGR2A ASF1B MRPL39 R3HDM1 MDC1 ADNP2 PARP1 ANP32B TUBD1 KCNJ4 HMGB2 RMI2 SPC24 TAF5L PLCE1 RUNX3 TIPE3 ZNF496 NAA50 NOP2 FANCC H1-3 NEIL3 NCAPH2 RAB3IL1 SKI MTRR PPP1CC GINS3 HROB DDX10 LONRF1 PASK PNMA8A SEMA6B URB1 MCUB THAP11 MED22 PELP1 RFC5 LCLAT1 H2AC21 MRE11 STAG1 KHDRBS3 CGB8 DEPDC1B SMC1A XPO1 DDX54 GPHN GAL NECTIN1 POLA2 ID1 IPO7 EEF2K POLR2H NUCLEOLIN KLHL13 TICRR SCML2 TUB CEP72 POLD3 PSMG1 PSPN TCHH BAG1 HOXD11 H3C10 PPAT NUP62CL ADORA2B NUP93 TUBB BRIX1 PRR19 DGAT2 QTRT2 AURKB SLC35A4 SERTAD4 HAUS5 RTKN2 H2AC16 TSPAN1 DBF4 SRRD ILF3 FASTKD4 MED12L H2BC13 NEK2 BAZ2A NSMCE4A SCAP ZNF282 BMI1 BRD4 GNL3 CCDC15 ZNF331 CEP192 SLC8A1 H2BC5 CEP57L1 TPD52L1 TRIB3 BUD13 COMTD1 ARFGEF3 TPI1 NUP37 TTL ATL2 LRR1 RPS6KA5 NEURL1B GNPDA1 DKC1 ISM1 HS6ST1 ZBTB10 WDR3 EME1 MDFI ARL4A SMC4 ZNF256 ATG9A FAR1 FANCM OIP5 STAC SH3RF3 DYRK1B SLC68A1 RAD51 RIF1 BPNT2 FBXO41 DHCR7 RMI1 RCC2 EIF3J KDM4D NAT10 GNPNAT1 MAGOHB UTP18 SEH1L MTDH ATG4D MYLK2 FAM216A TMEM70 SRP72 TRIM7 GINS1 RPP25 IER2 FAM180A ANKRD63 RECQL4 ZNF714 HSPE1-MOB4 BORA RFC4 DTX4 NCAPG PHB2 G3BP1 NOC4L RBMX THAP12 C1orf35 PDXP CTU2 ATAD5 S100A3 SLC25A36 LSM2 FAM24B RUMY1 ARL14 SENP1 FCMR LSM5 AARS2 TEX12 PIK3CG ZSCAN16 ASGR1 SIMC1 KCTD6 HSPA1B MCOLN2 TUBGCP3 UBE2D4 MTMR9 ETS1 NKX2-5 ERI1 HHEX LRIG3 MELK JADE2 IQGAP3 B4GALT3 RACGAP1 MRPL57 DUSP7 TMEM33 ADM5 NCAPD3 GNA11 DUSP23 TMX1 ATF1 USP13 GDPD2 HSPA9 H2AC4 PLK4 C8orf88 HPRT1 TROAP FBXO4 IGFBP4 CLN6 MTUS1 STK39 RASGRP1 NEMP1 SMG5 DDX20 PELI3 MTARC1 FASN SFN YEATS4 TBL1XR1 TENT4A FURIN HNRNPA1 POLDIP2 KLHDC4 CCNE2 ZNF814 DSCC1 APLN CCNA2 SAMD10 ADAMTS3 MLLT1 MRPL34 RRP1B PRKAR2B DDX21 UBP1 LRRCC1 DUT LYPLA1 SLBP NRGN PLAAT1 KLHL21 ALDOC MITF TRIM14 TRAIP SHMT1 ABCF1 LRRC8D DHCR24 VEPH1 SCAF4 ACTL8 FZD8 CEP57 MCMBP RAD51D PAXIP1 ATRIP POLQ MOCS1 FKBP5 NUDT21 SRSF1 ZBTB2 CDK5RAP1 TOMM40 A3GALT2 ELP5 UBE2T SRSF7 ZNF850 HMGB1 POLR2D RASSF5 KCNQ5 TRABD NUP107 EMP2 MTCL2 CHD7 VPS37B SLC27A4 SUPT16H H4C5 PTMS ADGRL1 ACADL MYO7B POLR1B MYBBP1A B3GALNT2 NUP210 ADO C6orf141 DMC1 NUDT8 ONECUT2 LAMP3 H3C11 SV2A PSRC1 UQCC3 C4orf46 WBP11 MALL EIF5AL1 SLFN13 NAV2 TRPC3 NPM1 SF3A2 DDX11 SAP30 CHST3 MAD2L2 BCL7B ZNF442 CLSPN H3C2 DHX33 GAS2L1 LRRK2 ADAT2 LRAT BEX5 CCDC181 MAGI3 UPF1 SYNPO FUT1 BCL2 H3C7 SACS NEO1 RRM1 KNTC1 RRM2 SGTA LRFN4 KDM1A CCDC150 USP39 HES5 PRR3 PRKAA2 SDAD1 CDK4 TLE1 F8A1 DDN SERPINB7 EIF5 TUBGCP4 H4C2 UGT8 MED16 ERMP1 CDC6 PDE4B LIG1 PTPRU LRRFIP1 UTP25 SLC25A32 SLX4IP SLC27A6 ELK3 MSH2 PCOLCE2 TRNP1 HCAR1 YY1 EIF4E3 LRRC8C CA13 JADE1 CEP41 CISD1 ESPL1 TIMM21 FERMT1 ZHX1 H1-0 LRRC1 L2HGDH PRKCQ TMEM86B FOSL1 GATA3 MBOAT1 MIS18A CRTC3 SLC46A1 C11orf96 LRRC40 INPP5K KRI1 C3orf80 FOXF2 VPS4A RTN4 RTN4R SASS6 FOXN2 DHX15 WEE1 AMD1 SIM1 RNF220 CKAP2L CERS2 PM20D2 ALDH1B1 GADL1 LGR5 NAP1L1 ZNF689 SLC25A5 TENT5B TLE4 THEM6 RNF225 NPL SLC35F2 TAF1D REEP1 MYBL2 FOXJ2 PLA2G4A SETMAR MTFR2 GCSH EPHX4 BRAT1 LRRC4 SLC43A3 H1-4 HDAC1 PARD6A CCDC18 ZGRF1 PFKFB3 IMPDH2 TSEN54 DGCR8 RASL11A SNRNP48 ACBD7 MYLIP GPSM2 PNP AFG2A SP6 GSE1 CDK1 PDRG1 AP1M1 ZBTB39 IDH3A EPCAM GPR4 HNRNPUL1 GLUL KIF21A CLGN HDAC2 FASTKD3 GLDC DNLZ CGN RNF126 RRP1 GEMIN2 DDX51 DHX34 ADCY3 CACYBP ERLIN1 SPC25 TIMM10 SLC37A4 ARHGAP20 N4BP3 RTL8B MRPS26 TOP2B SAMD1 ISOC1 ZNF358 NKIRAS2 INPP5F ACAD8 MIX23 HASPIN VPS26B MED30 PPAN CDC25A BRCA1 CENPN SLFN11 XPO4 KSR1 NR4A1 NDUFAF6 LCT SAPCD2 PDCD2 ATP1B3 TMEM200B MAGEF1 METTL1 SAAL1 REPIN1 RASSF3 HMGB3 REPS1 MRPL4 ADSS2 STRAP EPB41L4B H1-5 SP4 ANAPC1 SLC6A17 HRH4 MTBP B3GALNT1 PLEK2 THOC1 PAK1 ERAL1 RBM38 CARNMT1 CCDC85C SSRP1 HNRNPAB MFN2 PIGA DBNDD2 CTSC PAGR1 H3C4 CENPK SHKBP1 CEP78 IGSF3 UCHL5 SLC7A2 TRIM55 FANCE CHST10 AFG3L2 SYNE3 SOBP NUP188 EEF1AKMT2 RNFT2 C14orf132 CIT MACROH2A1 WDR4 CDC45 ATP5F1C ANKRD18A PHKA1 PRG2 AMIGO3 PHF14 CSKMT C1orf159 PLK1 KLHL25 LAT2 TAF9B PIMREG ARMC8 CCNB3 LRP3 RBL1 LVRN NOD1 AGMAT POLE2 SACK1D NOP56 CHAF1A NUP50 CARD10 SEMA4D H2BC3 ZBED3 DGAT1 EPHB2 HAUS4 ALG10 H2BC18 APBB1 SGF29 ZNF878 ABHD17C MAP3K11 FHIP1A PAXX CCDC86 KAT6A MRPS2 ZNF576 LDLRAD3 TK1 NOTCH1 AXL TRMT10B BCS1L ACAT2 POP1 ZNF100 SOX15 DCTPP1 EXOG EBP PWP2 DCK NET1 SMC3 KRT80 GPR3 H2BC15 EFHD2 APOBEC3B ZNF92 KIF1A CENPA EEPD1 RAD54L TERT TFAP4 STARD5 CD320 NDE1 GJC1 ELOVL6 RRP9 FEM1A UNG H2AC6 UTP15 FBXO5 LIAS LOXL3 DR1 NALCN CENPE SFT2D1 PPP1R11 PPIH CHRNB1 CYP2S1 ZNF114 IRAK1 ZNF354C ZNF107 HSPA14 RTN4IP1 SLC45A3 LY6E NDC80 ECSIT H3C3 SLC35G2 KIFC1 PDS5B CBX5 FAM222A HAUS7 AKAP7 LSM3 TMPO CENPL APH1A ZNF589 ZNF738 RAD21 MCM9 ILKAP WDR76 DIS3L ZNF74 EXO1 SHISA8 H2BC26 FMR1 PPRC1 NRG2 RNPS1 PCNT LSM8 H2AC7 CHML SMAGP WDR62 CHST4 KMT5A MTHFD1 CCDC3 SLC19A1 CHST12 RAD9A TBL3 DENND4B VCL ARHGAP32 C18orf54 KIF22 PRMT2IP FANCB H2BC14 DNM3 SLC25A33 POLD1 HES2 SLC25A15 E2F8 SIX2 ERG MRPL46 MKI67 DPF1 NOL6 ATXN7L2 RGS2 H2AZ2 AGPAT5 CHRNA10 RCC1 HMGN5 UBALD2 KLHDC3 ZNF675 MBD3 ARMC6 DLGAP5 ARHGAP19 CKS2 TES EZH2 DDX31 MTMR12 GMNN H3C13 LMNB2 FIGNL1 MTCP1 OAF MCM10 CIC MIF4GD COPS7B PROSER2 AFAP1L2 HGH1 DNAJC9 KIF20A IRX3 SMAD9 INAFM2 ST7 BAIAP2L2 IL18R1 ACOX2 RBM14 FGFBP3 MYB NOS3 SETD3 ZNF142 BEST3 NLE1 USP7 COL27A1 H4C11 CEP68 GUCY1B1 MRPL11 GEN1 USP18 SNX5 POLD2 CCNE1 DHX37 ZW10 MIMS1 ANO7 ZDHHC16 PRMT6 EDA PRPF38B TAPT1 RSAD1 TUBGCP5 SLC22A3 C3orf70 CMC2 HSPD1 FGFR1 GIT1 CIZ1 COQ8A MRTO4 TWIST2 SIRT1 UBR7 ZNF551 DNA2 USP12 TXLNG MRPL15 ACD LFNG ARL6IP1 CDKL1 MRM1 TINCR EIF2B1 MCM6 H2AC12 HOXD13 EXOSC2 ESM1 RFWD3 ASPM HDGF TOPBP1 CXCR4 SFXN2 OTUD6B HMGN2 TTI1 METAP1 GPD1L TMEM106C TUBA1B POC5 CCDC77 KLHL23 RARG ITPRIPL1 PXT1 ABI3 AP2S1 OXCT1 FBXO43 SRRM1 RAD54L2 SH3GL1 ZNF513 UBE2K SLC10A5 ITGB1BP2 MEST SNRPB KPNB1 RANBP3 TFCP2L1 SUN3 SLF1 CDKN2C LDHA SURF4 EMC9 ROR1 SINHCAF EED CYRIB ZDHHC13 KIF2C TTLL12 PABPN1 PPP2R3B PA2G4 SCLT1 PLAGL2 ZNF77 PMF1 BUB1 ERRFI1 BCL7A QNG1 TMEM109 AMER1 TMEM97 IMP4 PRDM5 TMEM79 NUP85 COX20 ST6GAL1 ECT2 NRF1 PLEKHG3 FAM171A1 NUP42 RPS6KA4 NDOR1 HPSE CCDC138 KLF11 MAD2L1 SART3 PSIP1 FOXRED1 KCNIP3 C1QTNF6 DPYSL3 CEBPA CKAP5 E2F5 SRSF3 TOP3A B4GALT5 UHRF1 ZNF718 MTHFD2 HNF4G ANKRD13B DNMT1 PPFIA4 TMEM123 MPP2 NSMAF PTBP2 IKZF5 ILDR2 YEATS2 TMEM38B CNOT6L MLH1 SMTN CMYA5 CEP55 REPS2 PFAS LONRF3 CTCF CDCP2 CELF1 RABGGTB HNRNPH3 RAN RHOV ACOT1 RBBP5 PUS1 UBXN2B MZT1 SUSD4 FSAF1 POM121 CTTNBP2 BRI3BP MYC POGK CTDSPL PDK1 PDGFD ZNF48 RBM15 LMNB1 ATP1B1 FOXN3 MARK1 CMTM4 UBE2C SLC4A7 PKP4 FUS ITGB3BP C2CD5 FIRRM HAT1 NUP88 EDC4 TCF20 TCF3 ELL2 STRBP NXPH2 EVI2A SNX22 EIF4EBP1 ID2 HAL RCCD1 KBTBD11 GPM6A INSC FDFT1 H1-2 UMPS IMPA2 TCP11 XPO5 DNMBP SEPHS1 NIP7 NAF1 PLCL2 DRP2 ZNRF2 MPP7 MEF2C LRRC58 RAPGEF5 EIF1AX NAP1L2 UIMC1 FOXD3 PAK4 NMU RRP8 SLAMF9 SAMD13 FIZ1 SGO2 NDP MRPS25 MCM8 NUP58 TGS1 MCM7 KCNQ3 ZNF749 GORASP2 PRPF4 TJP2 SMCHD1 FAXC NCBP2AS2 COPS3 RPAP1 PANK4 FAABTP CPNE3 FBRSL1 ENOPH1 BEND3 MMS22L SIPA1 AURKA DEPDC1 CENPB PNN IGHMBP2 SUZ12 GPR160 POC1A CYB5B CORO1C ANKRD65 FANCI NHP2 COQ2 VSTM1 KCNJ8 SLC25A40 GALNT16 SMC6 WDR77 THOC6 LAS1L RBM17 SNRNP40 GPR17 EIF3H ANP32E SHCBP1 QDPR USP3 BATF3 CARHSP1 KCTD12 PGP DUS3L ENOSF1 RNF4 PLEKHA6 TMX4 PREB MYEF2 USP36 FKBP4 TOR3A CENPQ SPAG5 ABCG2 SLC25A4 PHB1 SPATA13 RGS4 TIMELESS CLK1 MMS19 CEP76 TREX1 SGPP1 ZNF787 BCL2L12 DBR1 GPR52 ZMYND19 SMPD1 POLN POLE3 AKAP19 TSR2 DARS1 ADAM15 SLC6A15 GINS2 SCD ZC3H4 SLC38A1 PABPC4L USP28 GEMIN5 LGALSL CHTF18 GALNT7 CFAP97 CHCHD4 RPF2 PTBP1 TCP1 HAUS8 ZNF431 RAB21 OSGEPL1 UBIAD1 TMCC3 CSE1L DEK REXO1 KLHL31 HNRNPA2B1 CHAC2 ADK CHRNA5 NUF2 FGF1 RAMP1 COG2 FOSB CMSS1 CTU1 CYREN TRIM6 FOXM1 GGA2 BZW2 CCNJL KCTD3 SLC16A10 TMEM71 TNPO3 ESCO2 CDC23 FAR2 U2SURP HIC1 GPC6 RHEBL1 NSL1 DHX9 EIF3B CHEK1 SOAT1 ATF7IP2 RBBP7 LRRN4 BUB1B RPS12 MTR CEP295 JPT1 FBXO45 PLSCR1 METTL17 TSPYL5 HLTF ID3 NUP43 NFKB1 SYT9 MAGT1 MCF2L SLC16A1 AHCTF1 NAPRT ARHGAP33 KCNK1 NEK3 DEPDC7 SZRD1 ZNF736 AUTS2 TTF2 CASP2 FAM111A PLXNA2 H2AC20 ANKRD50 PCIF1 ZHX1-C8orf76 RSL1D1 PRELID2 SYNE2 TEDC2 TSN CDKN3 DGKD ACYP1 TRMT61A GABRE LDHB PLEKHA1 SIAH2 HIRA MICALL1 TLCD3A ANKRD36C ADD2 UTP20 GPN3 CYP2R1 FBLN1 ARID2 NETO2 BYSL ELOVL2 PPA1 SGO1 NUFIP1 PNO1 ZNF530 DIAPH3 PDZD8 INTS15 FAF1 DDX18 HERC5 MAZ FAM204A RNASEH1 GPHRA LEF1 NDC1 MAST4 ALCAM CHERP HMGCS1 CUL1 MPHOSPH6 MAP2K1 CPNE5 PEF1 UBE2G1 C2orf69 ASXL1 STRIP2 RWDD1 SLC25A19 KIF23 FANCG LRRC14 MIS12 COX10 C14orf93 FAM76A FAM111B MTMR6 SCN3A TGFBRAP1 FARSB FBXO17 RFXAP FAM221A TPX2 APEX2 CENPW DCAF16 DCLRE1B ODC1 CA3 GTPBP3 RNF44 SLC5A6 ANKRD36B EXOC6 ZNF726 NHERF2 UPP1 C17orf75 STK26 KIF24 DDX39A FXN IFNLR1 NXT1 PEA15 TEAD4 LYSMD2 FGFR4 RXYLT1 MRM3 RRS1 POGLUT2 GEM FABP5 MAP3K4 INTS13 TYMS SHQ1 SKA2 NAGS IQCC KLF4 MARCHF1 MGME1 CDCA7 NSD2 TTC21B PAWR ZNF628 PTH1R OSBPL10 TMX2 RANBP1 NAV1 MARCHF8 ACSL4 SAP30BP PCNA GSC TBC1D30 PGM2 FOXK2 CALML4 BRCA2 ARAP2 SAFB MAP3K3 GOT2 ITPK1 SRRT MAF1 AKAP1 PHF19 MOB3B TAF3 PDE5A CD68 HES4 CKS1B TYRO3 TIPIN SEMA4B PUM3 PPFIA2 UCK2 PPP4R2 MROH6 NAA15 GALNT14 B3GALT5 ADTRP PLXNA4 VAV3 RPL39L EXOSC5 RPUSD4 H2AC15 PTDSS1 TLNRD1 CBFB ADGRE5 IL11 MEX3B LMO2 KIF14 CBR3 NRARP NPM3 NUP205 CDK14 THRB EXOSC3 MIOS SCRIB VRK1 GGCT CCDC169 TRIM47 H3C1 DNAJC19 ZC3H18 IMMP1L LYAR ACAA2 GLMN LRRC20 GPD2 TMUB1 STARD8 FBXL14 MESP1 GNB1L NFATC2 SPTBN2 SENP3 ZBTB47 H4C13 C5orf34 GCFC2 CMTM7 NUP214 HOXD9 ILF2 HAUS1 TSEN15 NFYC ZNF512B ZBTB24 LRRC8A ADRA1B USP37 ERC2 NR2C2AP H4C4 FRG1 SYTL1 SP5 CBX2 QSER1 CCNF RCL1 TMEM92 H4C3 H4C8 H2AC11 CCNB1IP1 RITA1 GALM RNASEH2A NOM1 ANKRD36 SMARCD1 PTPN22 IPO9 PIF1 NOL11 BOP1 FYB2 NELL2 ANKFN1 USP38 NFRKB SACK1B SNX30 ARPP19 NARS2 RGS17 SOCS2 SNCAIP SCARB1 ELOA NCAPH RPS6KL1 HAS2 API5 INTS9 PRC1 CYCS AK4 SYDE2 WNT10B SLC12A2 SLIT3 ANK3 FBL PHF10 ARPIN CENPO PARP2 LPCAT1 LPCAT3 RAF1 MRTFA USP2 TNPO2 LRIT3 GSPT1 ZNF521 STAMBPL1 CPSF6 SRM NSUN6 H1-10 UPF3B SFMBT2 ENTPD1 BAZ1B OXSR1 MIS18BP1 TBC1D2 BCL9 ZNF32 NSA2 COL17A1 CKAP2 ARAF TESC PAICS GPR19 FRMD4B TCAF1 CDC42EP1 SLC27A5 XRCC2 FAM3D PTPRQ RDH13 PGBD2 RTTN HNRNPH1 HSD17B6 JAG1 PABPC4 FZR1 CHEK2 ST6GALNAC3 AGPS ZNRF3 NLRP11 GRIP1 NELFB DKK1 NUDCD2 RBBP4 IL16 H2BC12 CERS6 FH STX11 TMEM102 NOL9 RAD51C CCDC8 NUP54 CMTR1 SMCO4 MTFP1 CEP152 METTL3 LNX2 MATN3 SH3BGRL2 BCL2L11 POLR3K TLE3 RASEF ALG6 YDJC TMED8 UBE2S CSRP2 CCNA1 DIPK2A ME3 COBLL1 ORC5 GAREM2 DLL4 VANGL1 INCENP SYNCRIP SPIN4 BCL11A VCAN WASF1 GPRIN1 PDSS1 BICRA FJX1 CCNB2 FDXACB1 POFUT3 GEMIN4 TEDC1 ZNF418 SKA3 TYW1B TOE1 STARD7 GATA2 ZNF704 SH3GL3 MDN1 TBP ST8SIA2 GLIS2 UHRF2 TLCD4 IGFBP2 CDKL2 PHF6 JADE3 NOP58 PIGW SLC25A10 XBP1 RUMY2 JRK TDP1 BLM SMC2 CCDC190 ANLN SPINT2 ANO2 KHSRP TBC1D13 COA7 CLASP2 FAM167A GSTCD CHCHD7 BARD1 MESD TNFRSF11A H2AC8 SPRYD4 SPRY1 GLRX5 NUP155 RNASEH2B MRRF SLC19A2 TRIM24 DNM1L GGH CCDC152 FLVCR1 ZNF620 NR4A2 RSRC1 PMF1-BGLAP ZNF85 RHEB BOLA1 ARHGAP11A POU2F1 CRLS1 MAP2K3 ANP32A AARSD1 CDC7 ADAM22 SDHAF3 ZNF724 RUMY3 HTATSF1 CEP85 HES7 HIRIP3 PRIM1 KIRREL3 ARHGEF39 SDC1 TSHZ1 ZNF639 NASP PDS5A PTTG1 ACOT4 MCM5 RAD51AP1 THAP4 ORC1 H2BC9 RPP30 ZNF430 PER2 OVGP1 H2AC25 MRPS30 SLC37A3 CDK6 DPH2 PAM16 HACD2 MFHAS1 TUFT1 KLHL18 DONSON DCAF4L1 ING3 CENPM PPP1R9A YES1 PSMC3IP PPM1G TTC19 FREM2 DOT1L ZDHHC18 AKTIP NIPAL4 XPO7 LSM7 CNNM3 NOP14 TOMM34 ADAM32 MECR NRXN1 ABCB10 RPUSD1 ZNF22 RAE1 LRTM3 EFR3B ALDH16A1 H2AZ1 NRM WT1 CDC42EP4 CCND1 TRIP13 URB2 ADISSP USP31 SOCS3 RAET1E TSPAN15 AMH FSD1 PAQR4 GJB3 TRIM26 ATAD3B LRCH2 ACTR5 BACE2 GTSE1 RUMY4 PLBD1 FLOT1 RAD23B GMNC RABEPK PRSS23 RNF26 JTB PKMYT1 HAUS2 C9orf40 KCNK2 FOXD1 PGBD1 FANCD2 ABLIM1 C8orf33 PGAM5 EI24 DCLRE1A COA1 H2AC17 TAF5 PRSS3 CDCA5 SCMH1 ALKBH2 H2BC17 TMEM243 GEMIN6 MMACHC CYP51A1 PCGF6 HSD17B7 MAPKBP1 CCNJ LRRC8B TENT4B RP9 P2RY11 CHPT1 CHD1 ATP6V0E2 WDR5 PIGK NRIP3 SLC9A2 AIRIM ZNF395 B3GLCT GDPD5 CLDN3 SMYD5 POLE NLGN1 ETS2 VOPP1 PCLAF HNRNPD CGAS TMEM177 MTERF2 PALD1 TRIM59 PTMA PMP22 MZT2A MSL2 CNRIP1 HMGN4 DLX1 ERCC6L CCDC163 PTPN3 MAST2 ISG20 GTF3A SAC3D1 CPSF4 G2E3 ZSCAN9 PABIR1 CABLES2 NOL10 CPAP C1QTNF2 PARP6 CDC20 ADGRA3 LIN7A SPDL1 CCND3 SKP2 ECSCR LMO4 RFC2 TAGLN3 HMMR ZNF239 CENPF EXO5 CNOT6 CHN1 ELAVL1 TSLP SFR1 PKN3 HSD17B2 WDR72 DYNLT4 MTPAP HNRNPDL H4C12 CEP128 TRIM28 DDIAS FDX1 AMOTL2 PAXBP1 MXD3 XRCC3 DIMT1 LETM1 RHNO1 LPAR3 DOK3 ATAD2 KCNJ11 POLA1 CCN1 TFDP1 ZNF180 HEATR1 LIN9 ARHGAP11B ABCE1
